Paper: PMC7922135
Gene lists read by software from the paper's tables and supplementary files (Rummagene). Names were converted to human gene symbols, whatever the organism studied; row order is not kept.

Column: diagnostics-11-00344.nxml--Gene
Caption: longer PFS rate in both groups (TP53 mutant and TP53 wild-type, Figure 4 and **Table 3**)  Correlation of key Hippo genes with PFS according to TP53 status, hazard ratio, and 95% confidence intervalLow ExpressionLATS1MutantLATS2MST1TP53TAZTEF
Genes (5): LATS1, LATS2, MST1, TEF, TP53
